Paper: PMC6150711
Source: Rummagene, which extracts columns of genes from supplementary tables. Genes are given as human symbols even where the study used another organism, and not in the table's order.

Column: v1.xml-Table_1-Drug_genes
Genes (12): ANGPTL4, APOB, APOE, CETP, GCKR, HMGCR, HNF4A, LPL, NPC1L1, PCSK9, PNPLA3, TM6SF2
